Paper: PMC12002336
Source: Rummagene, which extracts columns of genes from supplementary tables. Genes are given as human symbols even where the study used another organism, and not in the table's order.

Column: CB-006-D4CB00155A-s003.pdf-2-Unnamed_0; CB-006-D4CB00155A-s003.pdf-2-Unnamed_1
Genes (8): PCNT, HMMR, ASPM, BICD2, CEP350, NIN, CCDC88C, NUMA1
